Paper: PMC6035182
Gene lists read by software from the paper's tables and supplementary files (Rummagene). Names were converted to human gene symbols, whatever the organism studied; row order is not kept.

Column: 41598_2018_28580_MOESM2_ESM.xlsx-Data_S1_Phenologiy-Unnamed_1
Caption: meteorology during the experiments, and gene expression analyses used are listed in Supplementary Data **S1**  Data S1, Data S2, Data S3, Data S4
Genes (6): C2, C3, C4A, C5, C6, C7
